Paper: PMC10906878
Gene lists read by software from the paper's tables and supplementary files (Rummagene). Names were converted to human gene symbols, whatever the organism studied; row order is not kept.

Column: pone.0298602.s007.xlsx-Genes_profiled-Overview_of_assays_used_for_gene_expression_analysis
Genes (91): GCK SLC2A2 APOB FGFR4 TM6SF2 GCG SPP1 CCN2 GHR TLR4 PPARA MBOAT7 ADIPOQ IRS2 AGT INSR TNF FASN MMP9 KLB FDFT1 UCP3 LDAH IDE FGF21 PPARG UCP2 IGFBP2 CPT1A NR3C1 YWHAZ BCL2 NLRP3 IL18 LPL ACACA TGFB1 FABP4 LCAT INSIG1 MCM5 SCAP COL1A1 IGF2 CASP1 PEMT PNPLA3 SOD1 GPX1 APOA1 CD36 IRS1 PPARGC1A REPIN1 TCF7L2 TIMP1 INSIG2 GCKR TNFRSF1A PCSK9 ABCC2 GNMT SCD MMP2 NR1I2 STAT3 ACTA2 IGF1 FOXA1 HMGCR TBP IL1B LDLR LPIN1 IL6 SOD2 RBP4 RORA DGAT2 ACTB CD68 APOC3 GRB10 LEP MTTP CCL2 JAG1 SREBF1 RPL4 ADIPOR1 GLP1R

Column: pone.0298602.s007.xlsx-T-test_liver-HFD_vs_SD
Genes (61): TLR4 MMP9 APOC3 FABP4 LDAH AGT LDLR ACTA2 IGFBP2 STAT3 FGFR4 TGFB1 IL18 ACACA ABCC2 CPT1A SLC2A2 INSIG2 NR3C1 NLRP3 IRS2 GHR INSR SREBF1 INSIG1 IDE KLB UCP2 CCL2 MMP2 APOB SCD IL6 TM6SF2 GCKR GNMT RORA MTTP SCAP FDFT1 PEMT COL1A1 PCSK9 NR1I2 LPIN1 RBP4 IRS1 SOD1 CCN2 SOD2 REPIN1 PPARA CASP1 ADIPOR1 APOA1 PPARGC1A JAG1 GRB10 TNFRSF1A DGAT2 FOXA1

Column: pone.0298602.s007.xlsx-T-test_omentum-HFD_vs_SD
Genes (53): AGT CPT1A MBOAT7 KLB SOD2 INSIG2 ACTA2 PPARA NR3C1 CD36 TNFRSF1A GHR IL6 NLRP3 RBP4 IRS2 ADIPOQ MMP2 RORA CCL2 UCP3 BCL2 FDFT1 DGAT2 LPIN1 LPL UCP2 INSIG1 COL1A1 MTTP INSR IGFBP2 GRB10 ADIPOR1 FABP4 GCG SREBF1 SCD PPARG TLR4 IDE TIMP1 APOA1 SCAP JAG1 TGFB1 STAT3 CASP1 LEP CCN2 IGF1 ACACA SOD1

Column: pone.0298602.s007.xlsx-T-test_muscle-HFD_vs_SD
Genes (50): LDAH INSIG2 SREBF1 GHR APOA1 ADIPOR1 IRS1 IGF1 LPL STAT3 FDFT1 MMP2 PPARA AGT COL1A1 TIMP1 ACTA2 DGAT2 SCAP TNF BCL2 PPARG UCP3 SCD GRB10 ACACA SOD2 REPIN1 NR3C1 UCP2 PPARGC1A INSIG1 SOD1 CPT1A TGFB1 PEMT LCAT LDLR JAG1 IRS2 ADIPOQ FGFR4 YWHAZ RORA LPIN1 TNFRSF1A INSR CCN2 FABP4 IDE

Column: pone.0298602.s007.xlsx-Relevant_genes_DE-Unnamed_0
Genes (15): LEP KLB UCP3 AGT FDFT1 LPIN1 GRB10 CPT1A PPARA SCD LDLR INSIG1 ACACA IGFBP2 TIMP1
